Paper: PMC11195144
Gene lists read by software from the paper's tables and supplementary files (Rummagene). Names were converted to human gene symbols, whatever the organism studied; row order is not kept.

Column: media-1.pdf-12-Reagent
Genes (23): B3GAT1 CCR5 CCR7 CD14 CD19 CD27 CD38 CD4 CD69 CD8A CTLA4 CXCR3 CXCR5 ENTPD1 ITGAE KLRB1 KLRG1 NCAM1 PTPRC SELPLG TFRC TIGIT TNFRSF9
